Source: Rummagene, which extracts columns of genes from supplementary tables. Genes are given as human symbols even where the study used another organism, and not in the table's order.

Genes (14): STAT3, MYEOV, NSMCE2, STAT5A, KLK3, SMARCA2, SUN2, POU5F1B, LMTK2, CTBP2, HNF1B, MSMB, SLC22A3, JAZF1
Column: Table1.DOCX-0-Gene
Caption: Click here for additional data file

Paper: PMC9593051
